Source: Rummagene, which extracts columns of genes from supplementary tables. Genes are given as human symbols even where the study used another organism, and not in the table's order.

Genes (6): C5, C6, C7, C4A, C3, C2
Column: pgph.0003626.s001.docx-2-Unnamed_0

Genes (9): F8, F9, F5, F2, F11, ATP5PF, F3, F10, F7
Column: pgph.0003626.s001.docx-5-Unnamed_0

Genes (5): C6orf47, PRB3, GPANK1, MSH5, CLIC1
Column: pgph.0003626.s001.docx-6-Unnamed_0

Paper: PMC11361588
